Paper: PMC12229768
Source: Rummagene, which extracts columns of genes from supplementary tables. Genes are given as human symbols even where the study used another organism, and not in the table's order.

Column: v1.xml-Table_2-Gene
Genes (50): NAGS, GATM, LIPA, TPO, PHEX, KCNJ11, ALDOB, CPS1, ATP7A, OTC, SMPD1, G6PD, PYGL, ALDH7A1, ARSB, NPC1, PROP1, SLC2A1, GUSB, GLA, RB1, G6PC1, CTNS, POU1F1, ALPL, CYBB, BTK, AVPR2, SLC37A4, TH, AGL, ABCC8, SCNN1B, FBP1, TG, CD40LG, SPR, GALNS, PHKB, CYP17A1, GLUD1, SLC25A15, DUOX2, TSHR, SLC7A7, WAS, F9, CYP11B1, CYBA, ATP7B
